Gene lists read by software from the paper's tables and supplementary files (Rummagene). Names were converted to human gene symbols, whatever the organism studied; row order is not kept.

Genes (10): EMP1, EXOC2, EXTL3, GBP1, JAK2, NUP37, RPL13, RPP25, RPS6, WBP2NL
Column: mmc22.xlsx-MCF7-Unnamed_1; mmc22.xlsx-T47D-Unnamed_1; mmc21.docx-0-Gene
Caption: Supplementary Table S8Efficiency of knockdown experiments

Genes (238): AASDH, ABI2, ACAP3, ACTA2, ACVR2A, ADIPOR1, ANKRD46, ANP32B, ARHGAP32, ASPHD2, ATG2A, ATRNL1, B4GALT6, BRI3, C1QC, C1QL3, C1orf159, C1orf226, CACNA2D3, CACNG1, CAMKK2, CCDC66, CD2BP2, CDC42, CDH23, CDKL4, CDKN2A, CENPV, CEP135, CEP78, CHID1, CHST3, CLCN5, CLN8, CNOT7, CNTLN, CPLX4, CSRNP3, CSTL1, CXCL1, CYP27C1, CYP2F1, DACH1, DAZAP1, DDA1, DDI1, DGKE, DNAJA1, DNAJC12, DOCK3, DUSP18, EEF1D, ELK3, EMC1, EWSR1, EXOC3L1, EXOSC9, FABP12, FAM110B, FAM217B, FAM91A1, FBXL16, FBXO25, FHIP1B, FOXB1, FRMD3, G3BP2, G6PC3, GDPD5, GJC1, GLCCI1, GLDC, GPR108, GPR157, GPR78, GRIN2A, GSDMD, GSG1L, GTSF1, H1-0, H2AC13, H2BC9, HECW2, HFE, HMGB4, HNRNPF, HNRNPK, HOXC12, HSPH1, IFITM3, IGF2BP2, IL38, ING5, ITPRIPL2, JAK2, KCTD2, KCTD21, KIF3B, KIFAP3, KRT78, LARS2, LCE6A, LITAF, LMAN2, LRCH1, LRRC10, LRRN2, MACIR, MAFA, MAP1A, MARCHF10, MATN1, MCC, MKRN3, MLN, MOB1B, MORN5, NAB2, NBN, NECAB3, NFIA, NFRKB, NFS1, NHERF1, NISCH, NOA1, NPR2, NRXN3, OR13J1, OR1J1, OR4D9, OR5T1, ORMDL1, PAICS, PAOX, PBRM1, PCED1A, PDHA1, PDIA3, PEG10, PGAP2, PGAP4, PHB2, PHF20, PHLDA3, PITHD1, PKN3, PNLIP, POLR2B, PPM1D, PPOX, PPP3CA, PRKCE, PRM2, PRSS12, PSKH2, PTER, PTP4A3, PTPDC1, PTPRN2, PUS7L, QPCTL, RAB11FIP4, RANBP17, RBCK1, RGS10, RGS16, RNF135, RNFT1, RPL22L1, RPS27L, RTN2, SACM1L, SALL4, SCAMP1, SCAPER, SCNN1D, SERTAD1, SESN3, SIPA1L3, SKIC3, SLC10A4, SLC22A25, SLC25A30, SLC46A3, SLC5A10, SLC8A1, SLCO3A1, SLFN11, SLFNL1, SORCS2, SPAG6, SPANXN5, SPATC1L, SPDYC, SREBF1, SRRM5, ST6GALNAC6, STX12, SUPT20H, SYVN1, TDRD7, TIAM2, TMEM198, TNNI3, TNNI3K, TRAPPC8, TRIB3, TRIM13, TRIM25, TRIM72, TRIM9, TUBA4A, UACA, UBE2U, UBQLN1, UHMK1, USP46, VAPB, VRK3, VSIG8, WDR6, WNT1, XKR6, XYLT1, ZMYM2, ZMYND15, ZNF16, ZNF17, ZNF232, ZNF423, ZNF530, ZNF595, ZNF599, ZNF618, ZNF619, ZNF771, ZSCAN23
Column: mmc18.xlsx-bleomycin-Table_S4A_Top_genes_indentified_for_bleomycin
Caption: Supplementary Table S4List of top genes identified by our pipeline

Genes (239): AASDH, ABI2, ACAP3, ACTA2, ACTL10, ACVR2A, ADIPOR1, ANKRD46, ANP32B, ARHGAP32, ASPHD2, ATG2A, ATRNL1, B4GALT6, BRI3, C1QC, C1QL3, C1orf159, C1orf226, CACNA2D3, CACNG1, CAMKK2, CCDC66, CD2BP2, CDC42, CDH23, CDKL4, CDKN2A, CENPV, CEP135, CEP78, CHID1, CHST3, CLCN5, CLN8, CNOT7, CNTLN, CPLX4, CSRNP3, CSTL1, CXCL1, CYP27C1, CYP2F1, DACH1, DAZAP1, DDA1, DDI1, DGKE, DNAJA1, DNAJC12, DOCK3, DUSP18, EEF1D, ELK3, EMC1, EWSR1, EXOC3L1, EXOSC9, FABP12, FAM110B, FAM217B, FAM91A1, FBXL16, FBXO25, FHIP1B, FOXB1, FRMD3, G3BP2, G6PC3, GDPD5, GJC1, GLCCI1, GLDC, GPR108, GPR157, GPR78, GRIN2A, GSDMD, GSG1L, GTSF1, H1-0, H2AC13, H2BC9, HECW2, HFE, HMGB4, HNRNPF, HNRNPK, HOXC12, HSPH1, IFITM3, IGF2BP2, IL38, ING5, ITPRIPL2, JAK2, KCTD2, KCTD21, KIF3B, KIFAP3, KRT78, LARS2, LCE6A, LITAF, LMAN2, LRCH1, LRRC10, LRRN2, MACIR, MAFA, MAP1A, MARCHF10, MATN1, MCC, MKRN3, MLN, MOB1B, MORN5, NAB2, NBN, NECAB3, NFIA, NFRKB, NFS1, NHERF1, NISCH, NOA1, NPR2, NRXN3, OR13J1, OR1J1, OR4D9, OR5T1, ORMDL1, PAICS, PAOX, PBRM1, PCED1A, PDHA1, PDIA3, PEG10, PGAP2, PGAP4, PHB2, PHF20, PHLDA3, PITHD1, PKN3, PNLIP, POLR2B, PPM1D, PPOX, PPP3CA, PRKCE, PRM2, PRSS12, PSKH2, PTER, PTP4A3, PTPDC1, PTPRN2, PUS7L, QPCTL, RAB11FIP4, RANBP17, RBCK1, RGS10, RGS16, RNF135, RNFT1, RPL22L1, RPS27L, RTN2, SACM1L, SALL4, SCAMP1, SCAPER, SCNN1D, SERTAD1, SESN3, SIPA1L3, SKIC3, SLC10A4, SLC22A25, SLC25A30, SLC46A3, SLC5A10, SLC8A1, SLCO3A1, SLFN11, SLFNL1, SORCS2, SPAG6, SPANXN5, SPATC1L, SPDYC, SREBF1, SRRM5, ST6GALNAC6, STX12, SUPT20H, SYVN1, TDRD7, TIAM2, TMEM198, TNNI3, TNNI3K, TRAPPC8, TRIB3, TRIM13, TRIM25, TRIM72, TRIM9, TUBA4A, UACA, UBE2U, UBQLN1, UHMK1, USP46, VAPB, VRK3, VSIG8, WDR6, WNT1, XKR6, XYLT1, ZMYM2, ZMYND15, ZNF16, ZNF17, ZNF232, ZNF423, ZNF530, ZNF595, ZNF599, ZNF618, ZNF619, ZNF771, ZSCAN23
Column: mmc18.xlsx-bleomycin-Unnamed_1
Caption: Supplementary Table S4List of top genes identified by our pipeline

Genes (179): ABHD3, ACBD3, ACSL1, ADAM19, ADPRHL1, AIFM1, AKTIP, ALX1, ANAPC13, APOC1, ARK2N, ASB16, ATP6V1A, B3GALNT1, BAX, BCAT1, BPNT1, BROX, BTRC, C15orf40, CAGE1, CCDC40, CCNI, CCSER1, CDC42BPG, CDK15, CECR2, CFAP92, CLDND1, CLEC2B, CLTA, CNGA4, CPNE8, CPSF4L, CRYAB, CSTL1, CTNNBL1, CUL1, DAAM1, DEFB118, DHRS7, DNAJC4, DNMT3L, DZIP1L, EBF4, EIF2S2, EIF3F, EIF5AL1, ELOVL2, ENTPD3, ERCC2, ETV3L, EWSR1, FGF13, FGF6, FKBP1A, FRMD5, FSCB, GAA, GARIN6, GBX2, GDE1, GLDC, GORASP2, GSC2, GSTA5, GUF1, H1-7, HDAC3, HEPACAM, HES7, HOMER1, HSPA2, IFIT5, INTS5, IQCC, KCNC3, KCNH4, KDM4A, KIRREL3, KNDC1, KRTAP2-2, KRTAP4-4, LCAT, LCE1B, LEKR1, LIN28B, LRRC3, LRRC51, LRRC8D, LYZL6, MACROH2A1, MAGEA4, MAOA, MAPK9, MMD2, MRPL1, MXD3, NAAA, NEK7, NEURL1B, NINJ1, NMRK1, NMU, NR1D1, OR13D1, OR14C36, OR2G3, OR4A47, OR4D11, OR5M8, ORAI1, PALS2, PAPSS1, PAQR8, PATE4, PCOLCE2, PHGDH, PKP4, PLA2G12A, PLAGL1, POLRMT, PPIL3, PPP2R5B, PRR23E, PSAT1, RASSF8, RCOR1, RNF180, RNF207, RNF8, RRAGA, SALL4, SAMHD1, SIRT1, SIX1, SLC22A24, SLC25A45, SLC39A10, SLC39A14, SLC7A6OS, SLFN11, SNRPF, SOD1, SPTBN5, SSBP1, SSU72L6, ST6GALNAC5, STEAP1B, STOML2, SUPV3L1, SVEP1, SYCP2L, TM2D1, TMEM174, TMEM200B, TPTE, TRERF1, TSN, TTLL5, UBAP1, UBE2B, UFSP2, VAMP5, VAT1L, VCP, VSX2, VWA3A, WFDC6, ZC3H13, ZC3HAV1, ZDHHC8, ZFP64, ZNF212, ZNF287, ZNF326, ZNF398, ZNF618, ZNF746
Column: mmc18.xlsx-cisplatin-Table_S4B_Top_genes_indentified_for_cisplatin
Caption: Supplementary Table S4List of top genes identified by our pipeline

Genes (178): ABHD3, ACBD3, ACSL1, ADAM19, ADPRHL1, AIFM1, AKTIP, ALX1, ANAPC13, APOC1, ARK2N, ASB16, ATP6V1A, B3GALNT1, BAX, BCAT1, BPNT1, BROX, BTRC, C15orf40, CAGE1, CCDC40, CCNI, CCSER1, CDC42BPG, CDK15, CECR2, CFAP92, CLDND1, CLEC2B, CLTA, CNGA4, CPNE8, CPSF4L, CRYAB, CSTL1, CTNNBL1, CUL1, DAAM1, DEFB118, DHRS7, DNAJC4, DNMT3L, DZIP1L, EBF4, EIF2S2, EIF3F, EIF5AL1, ELOVL2, ENTPD3, ERCC2, ETV3L, EWSR1, FGF13, FGF6, FKBP1A, FRMD5, FSCB, GAA, GARIN6, GBX2, GDE1, GLDC, GORASP2, GSC2, GSTA5, GUF1, H1-7, HDAC3, HEPACAM, HES7, HOMER1, HSPA2, IFIT5, INTS5, IQCC, KCNC3, KCNH4, KDM4A, KIRREL3, KNDC1, KRTAP2-2, KRTAP4-4, LCAT, LCE1B, LEKR1, LIN28B, LRRC3, LRRC8D, LRTOMT, LYZL6, MACROH2A1, MAGEA4, MAOA, MAPK9, MMD2, MRPL1, MXD3, NAAA, NEK7, NEURL1B, NINJ1, NMRK1, NMU, NR1D1, OR13D1, OR14C36, OR2G3, OR4A47, OR4D11, OR5M8, ORAI1, PAPSS1, PAQR8, PATE4, PCOLCE2, PHGDH, PKP4, PLA2G12A, PLAGL1, POLRMT, PPIL3, PPP2R5B, PRR23E, PSAT1, RASSF8, RCOR1, RNF180, RNF207, RNF8, RRAGA, SALL4, SAMHD1, SIRT1, SIX1, SLC22A24, SLC25A45, SLC39A10, SLC39A14, SLC7A6OS, SLFN11, SNRPF, SOD1, SPTBN5, SSBP1, SSU72L6, ST6GALNAC5, STEAP1B, STOML2, SUPV3L1, SVEP1, SYCP2L, TM2D1, TMEM174, TMEM200B, TPTE, TRERF1, TSN, TTLL5, UBAP1, UBE2B, UFSP2, VAMP5, VAT1L, VCP, VSX2, VWA3A, WFDC6, ZC3H13, ZC3HAV1, ZDHHC8, ZFP64, ZNF212, ZNF287, ZNF326, ZNF398, ZNF618, ZNF746
Column: mmc18.xlsx-cisplatin-Unnamed_1
Caption: Supplementary Table S4List of top genes identified by our pipeline

Genes (150): ABCD1, ABT1, ACOT13, AKTIP, ANAPC10, ANAPC11, ANKEF1, AP4S1, ATXN10, BAK1, BBS7, BCAS3, BCL2L1, BTAF1, C14orf93, C1orf226, CASP3, CASP9, CDK10, CDK5, CEP15, CHMP7, COL27A1, CPT2, CPXCR1, CRCP, CS, CSNK1E, CSTA, CYP8B1, DENND6A, DISC1, DNAH10, DYNLT4, EEF1A2, EEIG2, EIF3A, EIF4E2, EMILIN2, ENDOD1, EPDR1, ESRRB, ETFDH, EXOC2, FAM89A, FAR2, FBXW11, FIZ1, FN1, FSCN2, FZD3, GALNT14, GDAP2, GDPD1, GFER, GORASP2, GPRASP2, HMGCS1, HMGXB4, HOXD13, IDS, IFI30, IL4R, INF2, IQCF5, IRS2, JAK1, JOSD2, KCNG4, KCNMB3, KCNMB4, KLHL17, KRABD3, LMBR1, LSG1, MAP1B, MAP2, MAPK10, MEX3D, MPHOSPH6, MSMO1, MVD, NCOR2, NGEF, NPHP4, NR2F1, NUDT8, NUMBL, OPA3, OR10A2, OR56A1, PAFAH1B2, PCOLCE2, PCYT1A, PDHB, PDZD7, PFDN6, PHF5A, PLA2G4A, PLIN2, PMPCA, PNRC2, POLR3B, PPARA, PPIE, PREB, PRTFDC1, RAB33B, RGL3, RNLS, S100A4, SACK1F, SEC22B, SGSM3, SKP1, SLC18B1, SLC27A5, SLC2A13, SLC33A2, SMARCAL1, SMNDC1, SMPD2, SNRPD3, SPATC1L, SPCS3, SPRY4, SRPK1, ST6GALNAC6, SYCP2L, TAF12, TBL3, TIAL1, TMEM202, TMUB2, TOR4A, TRAPPC11, TRAPPC8, UBAP2L, UTP3, UVSSA, VAV3, VEZF1, WDFY2, WDR11, WNT9A, ZNF22, ZNF425, ZNF512B, ZNF593, ZSCAN20
Column: mmc18.xlsx-cyclophosphamide-Table_S4C_Top_genes_indentified_for_cyclophosphamide; mmc18.xlsx-cyclophosphamide-Unnamed_1
Caption: Supplementary Table S4List of top genes identified by our pipeline

Genes (145): ABCB1, ABCD1, ACBD3, ACCS, ADARB1, AGAP2, AGBL1, ALG1, ANK3, ANKS6, AP5B1, APCDD1L, APOBEC3A, ARHGEF15, ASB1, BACE2, BAIAP2L1, BID, BMAL1, BRF2, BROX, C1orf185, C4orf17, CALM3, CCDC90B, CCNC, CDIP1, CDKN2C, CEP250, CLIC4, CLOCK, CLTA, CNOT12, COL27A1, COL7A1, CORO2A, CORO6, CRYAB, CTSZ, CUTA, CXCR1, DCAF10, DENND5A, EEF1A1, EPB41L4A, ETV2, FAM133A, FAM24A, FAR2, FASTKD4, FBLIM1, FMO4, FOXF2, FUOM, GARIN2, GFPT2, GORASP2, GRHPR, HAPLN2, HEPACAM, HERPUD2, HOXA2, HOXD10, IL36A, INSL3, INVS, ITPR3, KCNE2, KCNMB4, KHDRBS3, KLHL9, KPNA1, KRTAP11-1, LDLRAP1, LYSMD1, MAP3K7, MDM2, ME3, MFAP2, MPLKIP, MS4A10, NEO1, NPHP4, NPR3, NR2F1, NRXN3, OR10J1, OR2A2, OR5T1, ORC2, PARP6, PARVA, PDE6C, PDLIM4, PHGDH, PIP5K1C, PIWIL3, PLEKHB2, PMEPA1, PPARD, PPIA, PPIL1, PRPS1L1, PRR23A, PRTG, PTGFRN, PTK7, PYGO1, RAB31, RAD21, RASA2, RNF8, RPL13A, RPS6, RPTOR, SAAL1, SEC31A, SERTAD2, SETD5, SIM2, SLC22A23, SLC29A2, SLC35E3, SMG5, SMU1, SPRYD3, STOML2, SUMO1, SYNJ2, TCTA, TEX35, TTC5, UFL1, URB1, USP12, VCP, VMA22, VWF, XCR1, YARS2, ZMAT3, ZNF665, ZNF716, ZNF717, ZNF770
Column: mmc18.xlsx-docetaxel-Table_S4D_Top_genes_indentified_for_docetaxel
Caption: Supplementary Table S4List of top genes identified by our pipeline

Genes (147): ABCB1, ABCD1, ACBD3, ACCS, ADARB1, AGAP2, AGBL1, ALG1, ANK3, ANKS6, AP5B1, APCDD1L, APOBEC3A, ARHGEF15, ASB1, BACE2, BAIAP2L1, BID, BMAL1, BRF2, BROX, C1orf185, C4orf17, CALM3, CCDC90B, CCNC, CDIP1, CDKN2C, CEP250, CLIC4, CLOCK, CLTA, CNOT12, COL27A1, COL7A1, CORO2A, CORO6, CRYAB, CTSZ, CUTA, CXCR1, DCAF10, DENND5A, EEF1A1, EPB41L4A, ETV2, FAM133A, FAM24A, FAR2, FASTKD4, FBLIM1, FMO4, FOXF2, FUOM, GARIN2, GFPT2, GORASP2, GRHPR, HAPLN2, HEPACAM, HERPUD2, HOXA2, HOXD10, IL36A, INSL3, INVS, ITPR3, KCNE2, KCNMB4, KHDRBS3, KLHL9, KPNA1, KRTAP11-1, LDLRAP1, LYSMD1, MAP3K7, MDM2, ME3, MFAP2, MPLKIP, MS4A10, MT-CO3, MT-ND4, NEO1, NPHP4, NPR3, NR2F1, NRXN3, OR10J1, OR2A2, OR5T1, ORC2, PARP6, PARVA, PDE6C, PDLIM4, PHGDH, PIP5K1C, PIWIL3, PLEKHB2, PMEPA1, PPARD, PPIA, PPIL1, PRPS1L1, PRR23A, PRTG, PTGFRN, PTK7, PYGO1, RAB31, RAD21, RASA2, RNF8, RPL13A, RPS6, RPTOR, SAAL1, SEC31A, SERTAD2, SETD5, SIM2, SLC22A23, SLC29A2, SLC35E3, SMG5, SMU1, SPRYD3, STOML2, SUMO1, SYNJ2, TCTA, TEX35, TTC5, UFL1, URB1, USP12, VCP, VMA22, VWF, XCR1, YARS2, ZMAT3, ZNF665, ZNF716, ZNF717, ZNF770
Column: mmc18.xlsx-docetaxel-Unnamed_1
Caption: Supplementary Table S4List of top genes identified by our pipeline

Genes (126): ABCB1, ABCC1, ACCSL, ANO10, ARHGAP24, ARL9, ASB17, ATF7IP2, BCHE, BDKRB1, BRI3, C12orf60, C19orf44, C1orf185, C20orf202, C2orf42, C8orf48, C9orf40, CAAP1, CASP3, CASS4, CCT6A, CDAN1, CDC37L1, CDKN2A, CEP20, CETN3, CFAP20DC, CLTA, CRYAB, CSTL1, CYB5A, CYP27C1, CYP2F1, DDI1, DHX58, DNAJA1, DYNLL1, EIF4E3, ENTPD3, EPHX1, FAM171A2, FBXL16, FGF5, GDI2, GLRA1, GPR139, GRM5, GSG1L, HAPLN1, HAPLN2, HIPK4, HMGA2, HOXA2, HTR7, IFT122, IHO1, ILDR2, JMJD8, KCTD2, KDM4E, KLHL27, LRRC32, MACIR, MATN1, MIER2, MKRN3, NAA35, NAB2, NAV3, NDN, NME3, NME4, NPHP3, NRCAM, OPALIN, OPCML, OR13J1, OR1J1, OR7A5, P2RY4, PDIA3, PDPK1, PI3, PIWIL3, PLAU, PLCZ1, POP4, PPP1R3F, PSKH2, PTK7, RAMP2, RBCK1, RBM48, RGS10, SAMHD1, SERF2, SLC22A17, SLC35F2, SLC48A1, SLFN11, SPANXD, SREBF1, STOML1, STPG1, SYT17, SYTL2, TANC2, TMCO5A, TMEM218, TMPRSS7, TNFRSF10B, TSHZ1, TSLP, TSPAN16, TSR3, TTLL8, UFSP2, UHRF2, USP29, WBP11, ZFP64, ZNF619, ZNF740, ZNF823, ZP1
Column: mmc18.xlsx-doxorubicin-Table_S4E_Top_genes_indentified_for_doxorubicin; mmc18.xlsx-doxorubicin-Unnamed_1
Caption: Supplementary Table S4List of top genes identified by our pipeline

Genes (164): ABCB1, ABCC1, ADAT1, ADCY5, AKNA, AMT, ANKRD24, ARHGAP21, ARK2N, ASIC1, ASIP, BCHE, BRF2, BTBD18, C15orf40, C1QC, C1orf185, C20orf202, C2orf42, C5orf63, C9orf40, CACHD1, CAMKK2, CDAN1, CDIP1, CEACAM3, CEP20, CFAP20DC, CFAP92, CFDP1, CHST3, CSRNP3, CYP3A43, DHRS7, DHX58, DMC1, DPPA4, DYNLL1, ELL, ENTPD3, ETV5, FAM111A, FAM149A, FBXL5, FBXO48, FIGN, FKBP15, FKRP, FRMD3, FSCN2, GNRHR, GP6, GSDMD, H1-5, H2AC4, H2BC9, HBQ1, HCRTR1, HIVEP3, HOXB7, HPS3, HS2ST1, IFT74, IL17RD, IL1RAPL2, ITGB1BP2, KCNG2, KCTD2, KLHDC10, KLHL27, KRTAP2-1, L3MBTL1, LDLR, LRRC10, MAP1A, MAPRE3, MATN1, METTL14, METTL2B, MID1IP1, MKRN3, MMS19, MTMR4, NAB2, NALF2, NDN, NIPSNAP3A, NKIRAS1, NME4, NTS, OPCML, OR2A2, OR4K2, OR51Q1, OR8K5, OTOL1, PARP6, PCOLCE2, PDE6B, PDHB, PGS1, PHLDA3, PLAGL1, PLAU, PSAT1, PSD2, PTAR1, PTPN14, RAB14, RAMP2, RBCK1, RBM48, RORA, RRAGA, SERTAD2, SETD6, SLC18B1, SLC26A1, SLCO3A1, SLFN11, SLITRK5, SMIM2, SPINK9, SPMIP9, STOML3, STXBP4, TARBP2, TBC1D21, TDRD7, TEX14, TEX35, TFAP4, TMC1, TMEM218, TP53BP1, TP53TG5, TRIM72, TRIML2, TSC1, TSHZ1, TTLL8, TUBA4A, UGT3A1, USP29, USP43, USP7, VN1R5, WDFY2, WDR27, WNK3, XKR6, ZBTB37, ZC3H12C, ZFAND5, ZMAT5, ZNF18, ZNF280D, ZNF283, ZNF362, ZNF530, ZNF672, ZNF79, ZNF804A, ZNF99
Column: mmc18.xlsx-etoposide-Table_S4F_Top_genes_indentified_for_etoposide; mmc18.xlsx-etoposide-Unnamed_1
Caption: Supplementary Table S4List of top genes identified by our pipeline

Genes (94): ACSM5, ADRA1B, AGPAT3, ASB17, ATP6V1C1, AZIN1, BEND2, BRI3, BTBD18, C12orf60, CASS4, CBY2, CCDC148, CCDC89, CCT6A, CD14, CD207, CEACAM3, CHMP2B, CR1L, CST4, CSTL1, CYP2F1, DCAF4, DDRGK1, EFCAB3, FRMD3, GALNT18, GLIPR1L1, GPCPD1, HIPK4, HOXA2, HSD17B14, HTR7, ID2, KCTD2, KDM4E, KHDRBS3, KLHL12, KLHL27, KRTAP12-3, KRTAP20-4, LDLR, MAFA, MAPRE3, MATN1, MBD3, MIER2, MMP1, MOGS, MOS, MRPS26, NOSIP, OR13J1, OR4C11, OR8B8, OSBPL9, PANK2, PI3, PIGB, PIWIL3, PLAU, PLXDC2, PML, PRICKLE3, PTGES, RAB8A, RBCK1, RORA, S100G, SAMHD1, SCD, SLC16A8, SLC22A17, SLC30A7, SLC35F2, SLC38A7, SLFN11, SLFN13, SMIM2, SPATA31H1, SYT17, TMEM47, TMPRSS7, TTLL8, TUSC3, UBR5, VSIG8, VWC2L, WBP11, XYLT1, ZBTB37, ZNF619, ZNF740
Column: mmc18.xlsx-gemcitabine-Table_S4G_Top_genes_indentified_for_gemcitabine
Caption: Supplementary Table S4List of top genes identified by our pipeline

Genes (95): ACSM5, ADRA1B, AGPAT3, ANKRD30BL, ASB17, ATP6V1C1, AZIN1, BEND2, BRI3, BTBD18, C12orf60, CASS4, CBY2, CCDC148, CCDC89, CCT6A, CD14, CD207, CEACAM3, CHMP2B, CR1L, CST4, CSTL1, CYP2F1, DCAF4, DDRGK1, EFCAB3, FRMD3, GALNT18, GLIPR1L1, GPCPD1, HIPK4, HOXA2, HSD17B14, HTR7, ID2, KCTD2, KDM4E, KHDRBS3, KLHL12, KLHL27, KRTAP12-3, KRTAP20-4, LDLR, MAFA, MAPRE3, MATN1, MBD3, MIER2, MMP1, MOGS, MOS, MRPS26, NOSIP, OR13J1, OR4C11, OR8B8, OSBPL9, PANK2, PI3, PIGB, PIWIL3, PLAU, PLXDC2, PML, PRICKLE3, PTGES, RAB8A, RBCK1, RORA, S100G, SAMHD1, SCD, SLC16A8, SLC22A17, SLC30A7, SLC35F2, SLC38A7, SLFN11, SLFN13, SMIM2, SPATA31H1, SYT17, TMEM47, TMPRSS7, TTLL8, TUSC3, UBR5, VSIG8, VWC2L, WBP11, XYLT1, ZBTB37, ZNF619, ZNF740
Column: mmc18.xlsx-gemcitabine-Unnamed_1
Caption: Supplementary Table S4List of top genes identified by our pipeline

Genes (130): ABTB1, AFG2A, AKR1C3, AKTIP, ALKBH3, ALPK3, APPBP2, BCL2L1, BCL3, BHLHE23, C10orf67, C2CD4D, CARD11, CHKA, CNGA1, CNTN5, COL19A1, CST9, CTNNAL1, CYP46A1, DDX53, DHODH, DISP2, DOK7, DSPP, DUSP2, EDDM3A, ENC1, ENDOD1, EPHX1, EYA4, FOXL2, FRMD3, FSCB, GAN, GANC, GIMAP2, GRB10, H2BC13, H3C7, HPSE, HRCT1, ID2, IL1R2, IMPG1, KCNMB4, KCTD2, KLHDC8B, KRT23, KRTAP13-4, KRTAP2-1, KRTAP4-12, KRTAP8-1, LGR6, LRRC51, LYRM4, MAP2, MRPL27, MRPL54, MSLN, MUC4, NAA38, NUS1, ONECUT3, OR1J4, OR1L8, OR56B4, OR5A1, OR6T1, OR7A10, ORMDL1, PABPC4L, PEG10, PGCKA1, PGLYRP3, PI3, PKP4, PLCE1, POR, PPARD, PPP2R2C, PREB, PRICKLE4, PROS1, PRR15, PSAT1, PTPRR, PTRHD1, QPRT, RETNLB, RIOK1, RIOK3, RND1, RNF223, RTP4, SACK1F, SLC30A7, SLC38A5, SLFN11, SLFN12, SLFN13, SOCS2, SP8, SPHK2, SYCP2L, TAAR6, TAF1C, TAS2R42, TCP11L1, TM6SF2, TMC1, TMEM139, TMEM245, TMEM82, TNFRSF10D, TSNARE1, UBQLN2, WBP4, WDR25, WNT11, XDH, XRCC4, ZDHHC1, ZMYND15, ZNF513, ZNF597, ZNF620, ZNF701, ZNF770, ZNRF4
Column: mmc18.xlsx-irinotecan-Table_S4H_Top_genes_indentified_for_irinotecan
Caption: Supplementary Table S4List of top genes identified by our pipeline

Paper: PMC10787192 (part 1 of 2)
